Gene lists read by software from the paper's tables and supplementary files (Rummagene). Names were converted to human gene symbols, whatever the organism studied; row order is not kept.

Genes (1764): KCTD18, ERI3, F3, PCF11, LRRC8D, CUTC, COX19, BCL6, CAPN10, CALHM5, IMMT, ZNF585A, AQR, CTDSP2, BPNT1, CCDC186, USP14, ATOH8, EPC2, TMEM108, GOLIM4, ACAA2, C2CD2L, PAFAH1B3, RABGAP1L, CUEDC2, CLPTM1L, YIPF2, CYP26B1, RNF38, TDP1, SPRED3, TNRC18, FOXP2, EVI5, NBN, USP4, WTIP, FNDC3B, ADAMTS8, MRPL50, RUVBL2, VAPA, SHB, MAP3K1, STAT2, LIMA1, RPIA, AK1, MAN2A2, LTBR, ZNF717, ARHGAP17, TEX30, TMEM163, PTGR1, ROCK2, TASP1, DDC, DNAJB6, TPM3, SNRK, LNX1, DEXI, SYNE1, TXNL4B, AKAP1, GSS, STEAP3, THEM5, VGLL4, URI1, PPIF, KDM4D, LSM4, TLNRD1, NPC2, ZNF207, SCFD2, ADGRA2, U2SURP, PLEKHM3, NDEL1, LTBP1, GCNT2, ERLIN1, MTIF3, KDM1A, ZKSCAN1, TMBIM6, TYMS, CHURC1, CERS5, PWWP2A, PTGDR2, FARSB, PAX3, LRTM2, BRMS1L, HSD3B1, ATAD5, ANKRD52, SSPN, FBL, MPDZ, TMEM43, BMI1, ANAPC5, GABARAP, UBE2F, FIGN, DTYMK, RPS5, UNC45B, HERC5, PSMF1, USP24, MITD1, TMOD1, SLC25A4, TTC32, GOT1, TIMM22, RASGRP3, ZNF398, FAM110B, NCSTN, HOXA3, TMEM41B, GEN1, PDE12, OTOS, TUBA4A, SLC48A1, BRK1, PLEKHB2, PGM2L1, METTL3, NPEPPS, AP3M1, ZRANB1, DIDO1, TRAF3IP2, BLTP3A, ATP6V1B2, STX11, ITGB3BP, COX6A1, TUBGCP5, PTDSS2, PMP22, UHRF1, ACTA2, SYMPK, UTRN, BRD10, XTBD1, TMEM101, MKLN1, MEPCE, PAQR7, CD244, TBCD, ATF6, CALD1, SPOPL, KIAA1328, SLC9A8, MAP9, PHLDB2, FNDC10, ITGA6, DYNLL2, CUL3, FRAT1, RNF170, LYAR, ANKRD40, HELQ, TNF, RAB10, YWHAZ, PLEKHG3, HECA, CYB5B, PXDC1, KDELR1, RTEL1, RFC1, PI4KB, NDNF, MOB1B, FRA10AC1, SYNJ2, MLXIPL, RAPGEF6, ZNF519, ZNF790, TRABD2B, MDP1, UFC1, CIPC, SSR1, DDX24, FBXL6, PXMP2, LPIN1, UQCRC2, MOSMO, TMEM231, PKNOX2, MYBL2, RAD18, STK25, CASP9, PAM, PELO, HNRNPA1, LZTR1, TBP, FGF18, USP30, MTUS1, SNX24, SNRNP27, MOB2, ATP6V1F, CHFR, PIGX, SLC46A3, OPN3, SUB1, LRIF1, MARCHF2, NXN, AKAP10, TAF7, BICC1, NPLOC4, OXA1L, RHOT1, AMDHD2, ATP6V1H, TRIM7, DAAM1, TRA2B, FSD2, PALS1, KDM8, GATA4, DPY19L4, RAI1, MRPL35, UBE2D1, CIZ1, GPX4, SEC13, GTF2H4, SESN3, YIF1B, ARPC4, OGA, STK39, PLEKHA2, LDAF1, ADPRHL1, SMAD3, SNAPIN, FRRS1, BMS1, GPR19, ERBB4, CHKA, AP1M1, MAGOH, SMPD1, COX6B1, HIRIP3, DDR2, PANK2, LPGAT1, CTNNA3, GET1, CHEK2, IGSF3, PKD2L2, ARL2BP, REXO4, ACSL1, FOS, ACAD8, FLYWCH1, C6orf89, ABHD6, SLC43A3, ERCC4, LAPTM4A, FKBP5, S1PR2, SLC35B2, DYSF, SPTA1, IFT81, JTB, IFRD2, MPV17L, SOX6, AMFR, THAP12, TNNI3, FECH, SH3GL3, ADH5, POT1, PIF1, MRPL44, GDI2, MRI1, WDCP, ITSN1, EDN1, TMEM41A, TBC1D17, HLA-DMA, WEE1, UBE2V2, RXRB, NEURL2, SACK1D, TOP3A, AOX1, BCAP29, ACOXL, PABPC4, KAT6B, TMEM38B, ARID5B, ABLIM1, PACC1, ATAD2B, TMCC2, DOP1B, RPP38, HPS3, ST3GAL6, NXF1, SLC26A6, TLCD5, H2AZ1, TRIM2, GTPBP8, PTPN21, CTNND1, WNT11, ELF2, UBE2L6, TPP1, FBLN2, SLC22A2, MRAS, SNTB2, LIAS, OLR1, ERI1, PTK2, ZC3H10, TMEM64, P4HTM, PDLIM1, METTL16, HBP1, CLASP1, LTA4H, CALHM2, DENND2B, ETV5, FGL1, KRR1, PCGF1, MEF2A, CORIN, PRPF6, FKBP1A, ZNF821, CALM3, USP3, PIP5K1B, GTF2H2, RNF2, PLEKHA3, SYTL2, SPINDOC, IL4I1, SNX18, SLC8A1, TMEM63A, R3HCC1L, CNBD2, AIF1L, ING2, DBI, LSM14A, RUBCNL, SPINK4, VKORC1, NUDT9, IER5L, DIP2B, FERMT2, H1-10, USP32, B4GALNT1, ODAD4, FLAD1, COPG1, NR3C1, DENND5A, CLMB, ZNF780B, RHD, ATP6V0A1, ZNHIT2, GINS1, ZNF503, PLEKHM1, UCK2, CCRL2, CHMP4B, SYNPO2L, LRRC2, PHF23, MSANTD3, MTERF4, NFAT5, LPIN3, PDCD5, KANSL1L, MTMR10, ADCY5, MUTYH, PIK3R1, KIF2C, STIM2, CPT1A, REEP5, CNNM2, CDC42SE2, SEC61A1, ADAMTS5, EMC3, HES1, RFESD, ETFB, BAZ1A, SMAD5, TNNI1, STARD10, BTBD9, RC3H1, HIC2, CHMP6, ZMYM4, GTPBP4, HK2, IMPDH1, ID2, UROD, RAB14, MRTFB, PHACTR4, HACL2, PLEKHB1, NKAIN2, VAMP8, GSE1, PAFAH2, ASS1, CSNK1A1, PCNP, ARHGAP5, SDC1, RNF166, MEAF6, KLRG2, ACBD6, SORD, MACF1, TRAPPC9, FNBP1, GAK, DNMT3B, CDC5L, EED, POLR1H, CBL, BCL9L, KCNV2, SLC39A14, SERBP1, GAS6, TNFAIP1, BIRC6, EIF4E2, ERCC5, CLCN6, LACTB2, CYCS, PIK3IP1, VPS36, CDK5RAP1, AGAP3, CUX1, SAC3D1, MMADHC, LTN1, CIAO2B, EXO5, ZNF524, ZUP1, CAPZA1, DGCR6, TRPM7, SHISAL1, FRMD4A, ART3, TMEM176B, BLTP3B, TMED5, DTD1, LNPEP, MIDEAS, ABCA7, SYPL1, ACP6, ZNF521, FUBP3, MYLK3, CD274, SNCAIP, TRAFD1, JMJD8, PEAK1, C9orf72, MAGI1, CAD, TOMM6, SAAL1, ZNF317, ARL6IP5, SPRY1, SGK3, DHX40, PFKP, COLEC12, DEF8, FARSA, ZNF846, ASAP1, RCOR2, MB21D2, FYRD1, AFF1, RBMX, METTL18, AP3S2, MYLK, CORO1B, ANKMY2, MRPS15, CCNA2, KDM5B, CAMKMT, PANK4, DTWD1, USP15, PRPF19, CENPQ, NEK1, ADCK5, EFNB3, AVEN, BRIX1, PTGIR, MREG, PLIN1, LIPT2, MRPL9, KATNAL1, FOSL2, HIP1, HSPB7, RNF168, NFKB2, NEDD1, H1-0, ARL1, IFT56, HADHA, ZBTB25, TFG, MRPL39, UBE2I, RSL1D1, LRRC10, NDUFA9, DDX18, TMEM74B, MCRIP2, FBXO6, TATDN1, TXNDC12, BCAT2, TGFB2, SCYL3, TFB2M, STIP1, LONP1, DDX39B, SOD1, ARG1, ADM, SPPL2A, SF3B1, TBCCD1, GDF6, CPOX, RAB4A, YJU2, WWP2, ALG2, DPAGT1, PWWP2B, MXI1, USP28, SLC4A3, NFX1, NARS1, NDUFA7, CCNE2, ABHD4, COLQ, TIGD5, ZNF426, RCAN2, SRRT, PTBP3, RUMY1, PM20D2, YWHAG, C1orf174, DMAP1, SUCLA2, RANBP6, LRFN4, PIH1D2, MIEF2, KANK2, ARHGEF7, CASKIN1, LIMS1, MYCL, SEMA3A, OAT, SLAIN2, NFKB1, STARD5, DYNC1LI1, OSBPL5, PHF3, QTRT2, RNF185, BAZ1B, PALMD, TMEM106C, TGFBR3, RNF34, EHMT2, ZNF3, HIKESHI, NOA1, SNTA1, AP4S1, ARL15, CREBRF, RBBP6, SPDYA, SCRN3, RBL2, TMEM167A, SEC14L2, NANP, NUMA1, PTPN4, RTCA, TP53RK, INHA, CRYAB, RAD51, MAP3K12, RCN1, MPHOSPH8, NAV1, ANKRD11, DNASE2B, UQCRH, SMG1, INTS7, AGPAT5, LAP3, VPS37D, IRF8, TBL3, LTBP4, SVEP1, N4BP2, ATF7IP, CCNE1, PLEKHF2, ORMDL1, HKDC1, BAG3, TMEM165, PPOX, ABHD16A, LDHC, FBXO34, LARS2, DYNLT2B, RBL1, DYM, TOP3B, SAMD5, BST2, C8orf33, CYTH1, TOPBP1, PCDH7, ITSN2, MYBPC3, GPS2, LDB3, TACC1, RPS14, PRPSAP2, GALM, BMF, ZFP82, SNX33, JADE1, SPA17, RBMS2, RSAD1, OGG1, FBXO4, GATAD2B, REL, CITED2, POFUT4, NSMCE3, PLAAT1, SRSF4, LRIG1, PIK3C2B, TRIB1, AVL9, TNPO1, STK11, SF3B2, USP47, CREG1, MYNN, NSMAF, RRP15, AAR2, DST, NUCLEOLIN, CMTM3, BAIAP2L1, ESRRG, MTHFD2L, NMI, KAT6A, PHGDH, HYAL2, UBR3, NRBP1, SPRING1, EVL, RESF1, VPS52, CYBRD1, ETV4, NVL, CEP295, RBM33, ACAT1, ANGEL2, SPCS3, OXR1, NAT10, TGM2, NUF2, CISH, HOMER1, SPECC1, GCN1, TPR, RNF144B, B3GLCT, ATXN2, EFNA1, MAP3K11, HIPK2, HIPK3, RANBP3, RANBP1, RBM43, SEC14L1, LETMD1, TXNDC15, RBPJ, CTCF, IP6K2, FTH1, SQLE, RALB, SLBP, TOMM70, TMOD2, PDS5B, ATL2, RARB, TADA3, DCAF11, CISD1, APPL2, MYO18A, FGF12, SIAH2, KLF15, MMP27, TIAL1, ATP6V0E2, AARS1, UNC119, PCOLCE2, MRPS17, SLC4A4, DRG2, INPP5B, TOM1L2, PLSCR4, LSM14B, MAPRE1, POP4, GPNMB, KXD1, FBXO7, C17orf75, ANGPTL6, PICALM, SLC35A1, ZNF414, E2F7, GDPD1, TGIF2, NSUN4, LYN, RABGGTB, RBMS1, EZH2, SNX16, KIF1B, ELF1, UAP1, TMEM176A, THAP1, SCAMP4, RREB1, CDK20, P4HB, ZNF623, SLC33A1, GPATCH1, ZFAT, C12orf57, NACA, BUD31, JKAMP, PYROXD1, EXT2, STARD13, NKX2-5, TSPAN4, SF3B5, DDX19A, TMEM107, WDR73, RASAL1, CAV1, PSMG3, SAMD10, IGFBP5, FAM50B, FAM133B, DPF2, CLTC, PPP1R3B, SNX32, NUAK1, CDK5RAP2, CCNJ, MRPS16, KIRREL1, TCEA1, PDK4, TBC1D14, GBF1, PRKD3, ATG4B, TMED2, SNX30, SFXN5, RELL1, ZRANB3, SLC9A5, SHISA6, TYW1, SUPT5H, TMEM208, MAN2B2, RNASEK, PPP1R3D, RAB8B, SCMH1, MLIP, NUP205, REST, CLIC1, BFAR, FZD3, MED13L, ZNF780A, SMAP1, AMDHD1, LTA, TRIM24, CMTR1, CRIP2, TIMP3, OPRL1, GPR146, MKX, AOPEP, AP2S1, CDKN1B, RAD51C, KMT2E, EDAR, SCD5, PPP1R11, AKIRIN1, LRRC61, AGPAT1, UTP6, TK2, ZNF32, MRPS14, TUT4, BSCL2, SENP6, RPP25, COA5, ZNF385B, TXLNB, E2F3, RHOBTB2, RAB3IP, KLF3, TNK2, PPP1R15B, TP53BP1, NQO1, BRI3BP, COX17, CDKN2C, THBS1, IQCE, PLEKHA7, ZPBP, TELO2, ATP5F1B, UBIAD1, CDK17, CAVIN2, TCF12, MACIR, DSTN, SF3B6, MAZ, ZDHHC2, DNAJB1, CPPED1, ABCA3, RASGRF1, ECE2, INTS4, TANC1, ARL4A, HELLS, FUCA2, NAA35, GPR22, GGCT, SRL, PPP1R15A, AHDC1, HSD17B7, SH3BGR, FAM89A, MAPKAPK5, CALM1, SNX10, PLEKHA6, SPECC1L, ZNF226, WAC, RAD54B, ZWINT, CREBL2, BET1, HSF2, DNPEP, DDX41, PRPF18, ITGAV, NEO1, MLLT10, SMYD3, PEX3, TUSC2, ADAR, VTI1B, RTRAF, RGS10, OXSM, SRA1, ST3GAL5, SPATA33, RAPGEF2, H3-3A, HAND2, BTBD3, FZD5, IL6ST, SEC24C, TOP2B, MACROH2A1, PHACTR2, ANKDD1B, PGS1, PPP6C, ANKIB1, ZSCAN21, BOLA3, PINX1, ANK3, KLHL41, PDGFRA, ANP32E, BOK, NCALD, REEP3, RPLP0, SLC4A1AP, GMPS, CUL5, MTHFD2, PSMC2, ARMC8, MIER1, PDE5A, AMPD3, TMEM143, RCC2, KLHDC3, IGF2BP2, NSMCE1, KLHL23, AP5B1, CEP97, C1orf35, FOXN3, DDX5, MATCAP1, TEAD3, SCRN2, ATP10A, PLEKHA1, PKIA, SAP30L, ARL5C, TMEM60, RAD54L, STEAP2, HMBOX1, SORBS2, ZNF408, OLFM2, BRD4, KCTD5, RNF149, ASPH, NABP2, SCNM1, TRIM8, COX4I1, DARS1, DUSP16, SEPTIN8, UBB, CAB39, COL4A4, DSTYK, KCTD13, RNF187, MRRF, TUBD1, DNTT, FBXL8, KIAA2013, FILIP1, LONRF1, TANGO6, DENND5B, CGRRF1, VPS4B, PLEKHA4, SLC7A1, ELF5, POPDC2, TSLIG3A, ASIC4, SYN2, CCDC142, BAG6, ZNF112, MED23, PEX14, DNAAF19, EPHA4, NDFIP1, UBA7, OXLD1, EEF1A2, PRRC2C, HERPUD1, HLTF, DLC1, PRSS23, TMEM70, KYAT3, C16orf90, B4GALT4, LPAR3, NINJ1, GIT2, NF2, SH3GL1, PCGF3, FAF2, STAT6, RHOU, PIP4P2, MICAL2, DDO, ZNF644, MCM7, LMLN, GEM, ZNF266, PBX3, RUNX1T1, MED10, FLRT2, NCOA3, ITFG2, UBTD1, EIF1AD, TSPAN13, MAN2A1, COX7A1, MYOM2, MSH6, CACNA2D3, ADSS2, PPARGC1A, P2RX7, SLC12A6, TMEM119, LRRC39, ITPK1, PLPP3, METTL9, MIB1, PLSCR2, LPIN2, GBE1, AKT2, MBNL1, ALPK3, RACGAP1, SIMC1, UBE2H, ZNF428, ANXA11, YARS2, CUL1, NBEA, SELENOI, EIF3F, ATP1A1, PSMD7, PGM1, NCKAP1, INO80C, CD180, TUBB, CDK19, NRIP1, TRPC4AP, DNAJB4, KDM6B, C1orf216, GATA5, TDRD7, ADIPOR1, USP2, DHRS3, BCDIN3D, ALDH9A1, TBC1D5, ATP6V0E1, JOSD2, SMC6, FAM174A, RRAS2, TRAIP, AP1G1, ETAA1, PDSS1, CAPRIN1, ZBTB40, CUL4A, PDE4B, BANP, CAMSAP2, TMEM183A, CBFB, KDM2B, QTMAN, MSL1, TBK1, OBSL1, CSTF2T, GYS1, MTUS2, YAP1, SLC68A1, GRK4, IER5, DGCR2, ZNF382, ADAMTS1, NMRAL1, LMO7, HNRNPH1, CAMKK2, CHMP3, PDZD2, PASK, FHDC1, ALKBH3, ACO2, INTS8, CPAP, COPG2, GRAMD1A, GAA, GCFC2, KMT5B, GTF2B, MTMR9, PSCA, RRN3, NIBAN1, SLC25A19, EXTL3, EML1, MCFD2, INSIG1, MAST2, VPS37B, WDR36, BCL7A, RALGAPA1, PPM1K, RGS6, TMEM138, CNOT9, ABHD5, PFN1, B9D2, DEGS1, CCDC15, CRISPLD2, SLC44A2, NDUFA12, IFIT2, PVR, NPPB, PRMT3, SHROOM3, TMEM135, IVNS1ABP, TTC13, USP39, ZFP91, NICN1, RELB, NUCB1, UBQLN4, PEX2, RNASEL, PTPN12, MICAL3, NRM, CSRP2, ARID5A, KLHL24, UVRAG, HNRNPL, PLCB4, LPP, HNRNPLL, TMEM260, LAMTOR1, MIDN, ARHGAP31, PI4K2B, APEX1, ADAMTS15, SIRT4, PRRX1, CDPF1, MTDH, CROT, CELF2, TLCD3A, SGO1, IDH1, RPTOR, FKBP8, ASAH1, SLC45A3, NFKBIZ, CDH13, PPT1, SLC2A6, CAPZA2, GIN1, CHPF2, VPS37C, TEX264, TUBB4B, TRIM56, CD151, ATAD2, ZBTB8A, SOAT1, ID3, TFCP2L1, ZC3HAV1L, ZDHHC6, BCL9, RMDN2, AARS2, ISOC1, HMGN1, STARD6, LHPP, POLR3GL, ZNF707, PTP4A3, AKR1A1, PBX1, PON2, PARD6A, ZBTB41, ADORA2B, SNRNP35, PPP1R3A, JPH2, PIGC, DKK3, POLQ, CCDC88C, KRABD3, NOMO1, NUP98, ATG4C, GTF3C1, MKI67, CCDC88A, AFAP1, TMEM229B, CCNG2, AGO1, LRRC41, PSPC1, PUM3, PLEKHG2, CPM, NAGK, ACADL, DUSP12, OTUD7B, COQ10B, XBP1, JAZF1, ZNF546, RGL1, RAB33B, ARHGAP33, SCRG1, HCN3, MDC1, PPME1, NSL1, RUFY3, NFXL1, KMT5A, SERINC3, KAZALD1, TBC1D24, WRAP53, BHLHE41, SIGMAR1, ANXA7, GARIN5A, FNTB, DCTN2, CENPU, PFDN6, DAG1, ABCF3, IFT46, THEM4, CTSA, DBT, GSDMD, UBXN2A, USP13, MCCC1, SDAD1, TMEM59, TAMM41, KISS1R, ZNF91, ZC3H13, CASZ1, AGAP1, RDH10, SRPK2, IHH, PSEN2, BRCA2, COQ10A, PTRH2, PSMC6, ATG7, DNLZ, NEXN, AP1B1, FBXO48, NHLRC1, ZEB2, ZSWIM8, GID8, GINS3, GSTCD, CTBP1, DACT1, SRXN1, SUMF1, VASN, ZNF710, RHBDD3, KHK, KLF11, LGMN, GDPD5, PPFIA1, DSN1, CPE, MNAT1, ATRAID, COL12A1, NRP2, RBM39, SYNJ2BP, C1orf21, TPH1, RNF114, MED9, RGMB, SCARA3, RCC1L, ZNF76, EPHA3, SPRED1, ABHD13, FGFR3, GNL3, RAB31, USP42, RAB11A, MGARP, BZW2, ADAMTS6, TPRN, NEBL, SPR, PYCARD, LNX2, CCDC110, KIF2A, GIPC1, PXYLP1, MAP3K20, ATXN7L1, DDR1, FXN, PIGL, AHCYL2, LTBP3, SGSH, MRPL1, NRIP3, TUT1, ZNF208, AMBRA1, DCTN1, INSR, NQO2, TMEM168, GCC1, TRMU, ADO, EIF4EBP1, RANBP10, RAC2, KNTC1, EFNB2, PHLDA3, RPL34, ZCWPW1, ABCB8, PATZ1, RILP, VPS33B, FOXP4, SLC4A7, MAD1L1, MTFR2, TERF2, CSNK1D, ARID1B, URGCP, TCAIM, ZIC2, FASTKD2, NAA15, HNRNPC, FANCA, CCNG1, PFN2, SCAF8, STAT1, FGFR4, HOXA13, KIFAP3, CPT1C, ZBTB45, SLC12A4, COLGALT1, AHSA1, CHCHD1, AKAP8L, ARID1A, ZNF827, UROS, SEC31A, DBF4, BCL7C, PITPNC1, GALK2, CRADD, PEF1, SMARCD3, EPB41L5, ZBTB46, ANLN, PSMD4, NAV2, PLIN3, BORCS7, CYS1, CASP7, HDLBP, ATF4, NIP7, VPS72, DNAJC25, SIPA1L1, CXXC5, PCGF6, PLPPR1, TRIM68, ELP2, NLRX1, GORASP2, HINT1, DNAJC10, TNRC6C, MAK16, SPATS1, KLHL17, NUAK2, RBMS3, PRIM2, VPS51, TRAPPC2L, SETD5, PHIP, AEBP2, MON1B, GABPB2, PPP1R13L, CLCN3, ITPKC, DMAC2L, TMEM18, FAM228B, EPS15, FAM171A1, CNOT1, KHDRBS1, LRRFIP1, TES, INPPL1, PRKAG2, PRKAR1A, CALM2, CYP17A1, PSMB2, NFIB, RAD54L2, GUCY1A1, CDC34, C1orf52, PRKCE, HERC1, PELI3, IMPACT, NEK7, MBNL2, THTPA, FBXL4, ADK, TNPO2, TEX261, SPG21, LATS1, CEP20, SLC25A27, KATNIP, TBX3, ITGB2, JMJD4, TPP2, ASB1, SLC66A2, SELENOT, CDIPT, MYL1, ICAM4, DCAF5, TM4SF4, FHL2, CKAP2, TMEM25, MAP2K2, SORBS1, IGFBP4, METTL8, EMID1, L3MBTL3, ADORA3, TUT7, CHD2, C9orf43, RFC3, RAB2A, TMEM120A, TRIM55, FTSJ3, MTSS1, AKR1B10, ULK2, FBXO8, SMARCD1, ARHGEF1, BAZ2A, ZCCHC2, CST3, MEX3A, OCIAD2, ABCC5, SNRPE, CXADR, ZNF595, TMEM192, TMEM151A, ABTB1, HADHB, COX6A2, PDP2, DUS1L, PIRT, ODC1, AGO2, MAP2K4, HRG, COQ8A, KLF16, PPP1R8, MRFAP1, DOCK3, CCDC63, VCL, CACNA1D, DNAJB5, PRKAG1, NOD1, EPS8L3, CCDC91, NUDT13, RPL13A, PRKAB2, ATP2A2, IGSF9B, RASAL2, IGF1
Column: DataSheet1.xlsx-TF_direct_targets_all_genes-Unnamed_6
Caption: Click here for additional data file

Genes (303): NUP58, NCOA3, ZNF572, KCNMA1, DHRS13, KLF10, GTF2IRD2B, NCOA5, P2RY2, N4BP3, AKAP10, LRP1, BCCIP, MAB21L3, PLOD2, CAV1, GPR135, DAAM1, HACL2, ALDOC, PPP2R1A, TFRC, MSANTD3, SLC2A3, PKP2, DSP, GJA1, CCN4, UBE2V2, NDRG1, SRSF3, MAF, ALDOA, DDIT4, PEDS1, JMJD6, UBC, SLA, TMEM45A, DAPK2, WSB1, DARS1, PFKP, TPD52, IRX1, GAPDH, EMP3, RAD51B, ARRDC3, MARCHF10, ZNF395, TMEM45B, NTHL1, DAB2IP, GUK1, POU2F1, RNF126, WDR5B, HILPDA, PC, PFKFB4, ANKRD37, UNKL, CA9, NARF, PGAM1, GRB10, PPP1R21, NFKB2, IGFBP3, MIDEAS, SLC28A1, FBXW7, CLN5, PFDN4, DNM2, PPP1CB, ADM, SNAPC3, SEMA4B, TRIM37, RASEF, PPP1R14B, RAI14, ZNF407, ZC3HAV1L, ZFAT, CLIC6, RAB6A, GPI, INHBA, SPRY1, HK2, OTUD7B, MIF, ALKBH5, ARID1B, TRIM33, SNAPC1, FEM1C, ITGA5, BLCAP, ITFG2, PSMD6, TLE1, PTPRN, PFKFB3, HTR5A, SLC8A3, SLC9A9, MTCH2, ANGPTL4, AKAP12, VGLL4, SSUH2, BCAS4, PDGFB, TMEM94, HDHD5, S100P, CTDSP1, TSC22D2, ENO1, TRIOBP, MPI, FAM13A, WDR54, LOXL2, FNTB, KLHDC4, SCYL1, COX20, MRPS18A, MDGA2, HIF1A, MAP1LC3B, MYL4, TMEM18, BUD23, SLC6A19, ELL2, GDF15, UPK1B, FOXO1, AHNAK, SLC37A3, PNRC1, NR4A2, RAN, PDK1, SIAH2, KRT19, DYRK1B, DHCR7, SLC35E1, TPCN2, ACOT6, RSBN1, KLRF1, RIT1, MRPL14, KMT2E, SCARB1, EGFR, GOLGA1, CDC73, BZW1, PNPO, LDHA, GSE1, FAM162A, RNF19A, SLC38A2, RDH11, VRK1, LONP1, PXDN, CLK3, GADD45B, SCD, ST8SIA6, RUNX1, NIBAN2, DDX50, NOP53, SUMF1, DNAJB6, DYNLL1, VDAC1, PRDM1, DENND1A, NECTIN4, ZNF19, PARD6B, CCNL1, PTPRM, PTPRB, EGLN3, MAPK6, UBA6, KDM5B, SLC31A1, CCN6, ERRFI1, GPR37L1, KDM4C, UBE2E1, ZNF331, ALOXE3, S100A10, AGPAT5, HEY1, CITED2, DAZL, MBTPS1, FBXO42, EVL, FOS, BHLHE40, DPT, GBE1, SOS1, TNS1, DNASE1, RBPJ, BCL2L2, ANKZF1, PPP1R13L, TMEM88, ATP9A, KXD1, SERTAD2, CUX1, PKM, MAFK, ANO6, UTRN, NAMPT, ZFP36L1, CYP1B1, PFKL, EVX1, PARN, ZSWIM4, FBL, BRK1, MICALL2, CLDN14, PNMA2, NUP210, NOL3, SLC2A1, PPP1R3C, CHD2, STC2, KRT80, SPAG4, INHA, BHLHE41, RAPGEF6, RIPOR3, FAM110C, TFF1, MAX, NAV1, NT5DC1, BMP4, RASSF7, CRKL, KDM3A, OXSM, AKR1E2, ELF3, KCTD15, POFUT4, OXSR1, TRAM2, IBA57, DYNC2I1, P4HA1, CGA, MGAT5, C1D, TMEM183A, SMC2, VKORC1, SEC61G, INSIG2, MTFP1, RAP1GAP2, TM2D3, P4HA2, MAML1, NCOR2, CIART, QSOX1, WDR89, SAP30, BACE2, KDM4B, CCNG2, PPM1D, LPIN3
Column: DataSheet1.xlsx-TF_direct_targets_all_genes-Unnamed_7
Caption: Click here for additional data file

Genes (1436): CDK8, GALNT14, SGIP1, SORCS1, EPAS1, KCNAB1, NEDD4L, TGDS, ALK, PGAP1, WASF3, WDR26, SLIT2, PRSS12, FAIM, CIITA, DEDD2, PRAME, LRRTM1, GAB2, FOXL2, SQSTM1, USP12, KALRN, MAB21L2, BMAL2, COMP, BMP2K, VPREB1, APEH, SATB1, CNTNAP4, HOXD3, MYF6, TBC1D22A, UCK2, FBXW12, HOMER3, E2F7, ANO2, SYNCRIP, RFX3, NPY, CAMK1D, TMEM175, TCF7, DEPDC1B, FBXO31, TMEM98, MACF1, TXK, HSPB8, VPS33B, ERGIC2, ZNF138, CDS2, NPTX2, NUDT4, SSR3, RBM33, SHQ1, HNRNPH1, CLIP4, GPR68, SEC61A2, PCDH9, CATSPERB, ARF6, MED30, FANCD2, CPE, RAN, ATP6V1E1, DYNLT5, CBLC, MYC, NOM1, ESYT3, POU4F3, SLC35G6, AFAP1, SCYL1, QSOX1, CNTNAP2, WWC2, SLC25A32, UGT8, FSTL4, PCNA, CCDC88A, INSL3, SWT1, ZNF37A, XPNPEP1, FASLG, FMR1NB, YPEL1, TCOF1, RAD51D, ING1, NIN, POT1, NPRL3, TMEM200A, MRPL39, SYT10, SERPIND1, SSBP1, TOP3B, LRBA, GLI3, WRAP53, COXFA4, ACKR3, MAL, GAN, FGF5, PPIP5K2, USP44, TFDP3, LTBP1, ARSJ, NUDT12, ADI1, PRKCE, DNAH7, ZDHHC17, GTF3C1, MMP14, CANX, GPC5, ACTR2, LRATD2, PLCG2, OR11H1, DZIP1L, ITIH2, TAFA4, AKTIP, FAM135B, GSTA4, KIF2B, ARHGAP28, SLC71A2, AMPD3, ADAT1, IFIT1B, NDST3, XPO6, ADM, CTDSP2, BANP, RAPGEF1, CCDC167, PLXNA4, RAB23, SLC1A3, SNRPF, SMARCA2, SLFN5, NOL10, SPRYD7, PANK1, TMEFF2, MTO1, CACNG4, PRP4K, QPCT, ST8SIA2, GALNT13, PTPN13, BCL9, KIF18A, LAMTOR5, HYAL4, OR5K2, NCAM2, GDAP2, RPS6KA3, CCT8L2, CAPN9, KRT222, GGTLC2, KHDRBS2, FCAR, FNTA, PXDC1, STK17B, OR4C13, ARVCF, UNC45B, KCNQ5, GRIN2A, TCERG1, RPS27A, SV2B, STX6, RIMBP2, MAP2K3, SP8, SND1, OXGR1, OSGIN2, MISP, KIN, BRK1, GP1BB, SLC7A7, VAV3, HSPA4, NTF3, GATA6, BCCIP, INPP5B, EXOSC3, TMCO1, CDC20B, GRIK5, C1D, FGF19, CCL2, DAZL, GLIS3, ZPR1, GZMA, UTP11, TMEM132B, ACTA2, CMIP, COL12A1, ADAMTS5, TAFA2, LHCGR, RAB31, ICA1, NSMCE3, OXNAD1, FYB1, RIPK2, NSMCE2, SETX, FBXO42, RPS3A, APCDD1, RHBDL2, LFNG, TC2N, CBR4, AMT, ADAMTS2, NUDT8, DLK2, MTIF2, RIT2, ZNF474, RANBP3, TP53TG3, PTGER4, SLC16A12, RRAGC, PCDH20, HBA1, OR4C3, DCT, BCLAF1, EEA1, RAX2, SLC39A6, MTHFSD, OR5K4, PAPPA, CDS1, ARG1, SLC6A8, DCSTAMP, TRIM9, ALG10B, CDH9, AKIRIN1, LGSN, HNRNPD, PYGL, IPO5, SLC10A7, AZU1, MRGPRD, SEMA5A, SRFBP1, TRIB1, CPLX1, PTBP1, TYW1, ZNF33A, SLC10A6, TRRAP, VAPA, IGFBPL1, TDRD3, MKLN1, ZNF358, TAS2R3, MAP4K5, MAOB, PIAS4, OSBPL3, DOCK1, PRIM2, GSDME, ST3GAL1, SAV1, OR4A47, ETFDH, NBN, FOXC2, UFD1, IDUA, FOXL1, ARL14EP, SUCLG1, MCF2, STK32A, TMEM184C, PTPRM, RBM28, NDUFV2, TMEM130, TERF2IP, UBE2E1, F9, CDX1, FAF1, WASHC5, HBM, CACNG5, PTHLH, PCP4, AGER, PHF14, GPR12, VGF, NDST4, MRGPRF, NEMF, RFTN1, SEC24D, CD52, AGK, PPP1R12A, FBXL17, CAPS, AP4S1, ABCB5, OPTN, VEGFC, SAMD12, PODXL, PTP4A1, VWF, PPIL2, PRC1, MTX2, FASTKD2, DEFB112, IDS, FARP1, PRDM8, ARV1, MAN2B2, MGAT4B, ARHGAP24, DNAJC6, NUDT5, HEYL, DHX32, RASSF2, SH3TC1, ALPK2, NUP155, TMEM106B, NHLRC1, POU2F2, RUNDC3B, TAS2R1, NKIRAS1, RAB5A, MRPL42, PRND, HSD17B2, SAMD3, ATMIN, DRD1, SHB, RUFY1, FCHO1, POU4F2, FBXO9, SOX14, FHOD3, RPS6KA5, TNC, RAD23B, FKTN, CENPN, TP53, S100P, B3GAT2, TPK1, ZCCHC14, DET1, PACRGL, OSBPL9, NUDT10, POP4, SLFN11, TIPARP, DYRK1A, DAB2, ANGPTL1, HBS1L, RAB1A, FGF18, BTBD9, CLDN1, ATP1A3, RPIA, GLO1, ZNF143, NBPF10, GPR101, SNX2, KCNH8, COL6A3, CCR7, ELOVL5, GPC6, RWDD2B, CTAGE1, SLC35G2, FSTL5, CYBA, DPYS, B3GALT5, CRIM1, DGKQ, MAP1LC3C, FLI1, HECW2, CNBD1, MNT, CFAP36, LRRC4, VDAC1, ADAM12, AHI1, OLFM4, MLPH, OCA2, OR5H2, KIF20B, DEFB116, BLVRA, EZH2, FAM50B, NTN4, RANBP1, SDCCAG8, MYEOV, LTC4S, RIMS1, DEFB110, MBNL2, GAS1, PPP4R2, GAK, SMARCE1, ADAM30, SUGCT, SFXN1, DROSHA, TARS1, MRPL21, IL4R, LIN28A, ANXA10, HNRNPDL, RNASEH2B, NXPH1, SPATA21, GPR19, ADGRF1, TMTC1, FSHB, CD109, GK2, COX11, GJA8, GP6, RMDN2, ZNF107, PCGF3, PDZRN3, WEE1, MYLK, KLF14, KIDINS220, ZP4, APBA2, GREB1L, SLC25A51, KLK10, GPR37, USP14, LEPR, IRX6, ASTN2, DEK, PAGE1, SH3D19, AGA, IER5, NAA35, MMP16, TLR4, KATNIP, ELAVL4, GHRHR, UPF1, YPEL5, GALNT17, ZNF385D, BMP8A, MOCOS, FBXO28, TMF1, RAD52, CA10, TRIM32, KCTD21, CNTN3, OR5K3, RPA3, TAFA1, POU3F1, TMEM59L, MCM10, SBDS, PLXNB3, E2F3, FBXW7, RASGEF1B, CDC25A, HOXD1, ATF7IP2, NDUFV1, TEKT4, CPNE5, DRC11, PIEZO2, ZNF318, ADD3, MRPS33, SLC23A2, KSR1, KCNJ12, ZC2HC1A, PALLD, TTC33, NLRP7, TOM1L1, IMPDH1, EFNB2, CDH10, PNCK, CDKN1B, PLXNB1, MCCC2, GJA10, GLT1D1, CREB1, HPCAL1, CCND1, HOOK3, LEP, CD44, IL2, SHISA2, PRKG2, OSBPL8, OGFRL1, PRLH, SORCS3, PNPLA6, ABCB4, NPM1, FBXL20, BRINP1, DPPA5, CD74, HNF4G, UBL4B, FAR2, GRM6, MEP1A, EXT1, CEP112, USP15, METTL15, FEZ2, KLHL25, PTPN23, C2orf66, KCNV2, FZD10, LAMA1, RNF11, NVL, RSAD2, P3H2, UTP18, JAKMIP1, ATP6V1E2, DEXI, PUM3, SLC6A17, DDX49, CCDC77, ALDH1B1, RMI1, NLE1, LIG4, LRGUK, CEP170, PAGE4, SLC35B4, STX2, CALN1, DCTD, RBBP8, LCLAT1, REG1A, TNFRSF21, MED15, CELF2, ARHGEF1, SNX24, WDR3, ID2, FAM89A, CHAC2, ARHGAP10, CPT1A, PIK3CB, RAB20, TNFSF13B, VCL, SLITRK6, NDUFS5, FANK1, PPP1R17, LGALS9, PEX26, STK17A, NBPF4, NLRP2, NAV3, KHDC3L, KCNMB1, RPRM, PLEKHG6, CDH6, DHX29, MON1B, ZNF425, ZNF786, AP1S1, ELP2, FNDC8, PAWR, DAG1, RALGPS2, AKR1B1, CCDC14, PLA2G4A, ACP6, RAB27B, CDYL2, PEBP1, CCDC38, ETAA1, ACER1, LEPROT, DHX30, CLDN5, RDH13, COCH, GOT1, NTRK2, UMPS, SPOCK3, FHL3, MRPL52, KIF21A, ETS1, ZIC3, ENAH, PHF6, GSDMC, STARD3, NTNG2, CILK1, HSP90AA1, APOLD1, BMP3, MRPS35, ADAMTS1, XPR1, UBXN11, NRXN1, CACNG1, SBK1, ERC1, ZNF311, TFAP2B, IRAK1BP1, MTCL1, KCNK9, JAK3, CRTC1, FGF13, DCAF13, RANBP17, PDIA4, SMARCC1, GATB, EFHB, TBX1, SHH, EDNRA, MRPS11, DGCR8, ARSI, RYR2, KCNF1, BCAP31, SUDS3, CDK13, CLDN18, MYO10, DAOA, ASAP1, IL17RA, CGA, NTNG1, RNF123, SLC30A5, OR4C12, KNL1, BCL6, MYT1L, IGFBP4, KHDC1, ZNF254, GOLM1, HNRNPK, GNAL, BASP1, FBXL14, ANKRD30B, SF3A3, POTEA, BUD13, EEF2, MAML1, SHROOM4, EIPR1, CSRP2, BID, ISCA1, ODC1, SNX8, PKIA, SLC25A45, HBZ, STXBP2, GSTA5, SRBD1, LHX4, LRIG1, WNK1, RHOQ, STK38L, CHMP1B, CHRFAM7A, IFIT5, KLF4, APOH, NCK1, RNF141, ADAM23, DEFB113, RABAC1, VEPH1, RBM15, MVD, TRAM1L1, EIF1AX, COPS8, TAOK3, TSLIG3A, ABCD1, SUCLG2, BARX1, IL17C, CMC2, AXIN2, SLC25A40, ADK, FAM3B, HYCC1, LRRC73, TEC, PLEKHF1, PIWIL1, WSB1, NR3C2, SGSM2, MAF, TTC13, MRM2, NPR3, TAFA5, CNNM1, RGS9, ERCC8, G2E3, MAD1L1, DEGS1, ABHD4, FAS, PEX2, DLEU7, CTNNA2, GTF3C3, ARL6IP6, ZFPM1, TMEM154, ELOVL7, GSG1L, WDFY3, MIB1, MAPK1, RGS18, OR4A5, BDP1, NINJ2, CRYBG2, DIAPH3, DSCAM, FMO5, MCOLN1, CEBPD, C9, EPB41L2, ZC3H18, KLHL42, NSG2, LTBP3, RNF32, TPGS2, TMEM230, PABPC4, PDE4B, KLHL2, DGKK, ZNF574, BMS1, CYP1B1, ATP6V1C2, PSMG3, KLHL22, CNIH4, DCAF16, TPMT, TUBA8, SLC6A7, EPS15, IRX5, REG3A, LOXL4, NMRK2, CHD1L, EOGT, KAT6B, KCNC4, L3MBTL3, MED21, PRDM9, EHD3, CSPG5, GPC4, GZMK, NFE2L2, EFNA5, FSHR, ELP6, PRKCA, RIMS2, TNS4, SYT1, EFHC2, COLEC12, SCFD1, RAB3C, NIPAL1, PROSER2, KAT2B, ABHD12B, PRRT3, CDH18, FMN2, GCM1, CDC50A, SGO1, GREM2, IL7, SCARF2, CYYR1, ANTXR2, ASIC2, RSPH14, TMPRSS15, CTHRC1, RBMX, DYNC1H1, HEMK2, ITPRID1, DAPK3, UBE2F, PTX3, CNIH3, SBF2, MTFR2, NAPG, SLC22A23, ESM1, IMPG1, GABRP, ROCK1, JUN, DHDDS, CERK, CDKN2C, BMP15, BSN, SEPTIN5, CDC123, MAPK10, SERPINE1, SWAP70, RAB12, NARS2, MYCBP, RASGRP3, TCF4, PTGS2, MAP1LC3B, NDP, COMT, GPD2, MSMO1, STRN3, SFSWAP, NCR1, COPE, WFS1, GAB4, CAMK2A, CCL7, AP3M1, SLC28A3, GABRB3, GJB7, ABHD13, TXNL1, KBTBD8, CHCHD3, PPFIBP1, UNG, CHODL, ADAMTS18, IRX3, ASB3, HTRA3, PI4KA, FAM78B, AUTS2, BCL2L13, PDE7B, MAP1S, PPP2R2C, SRPK3, HRH2, TTF1, WDR64, B3GNT3, CCNL1, NXPE2, MXI1, DCAF4L2, POGK, PPP2R5C, ACSBG2, OXA1L, IDI1, PLCL2, SLC16A4, EEF1A1, IL21R, TXNRD2, ATCAY, SP4, TXNDC2, SCAND3, TPRG1, PRKDC, MOCS2, ESCO1, TUT7, LRRFIP1, GSTA3, SNRPD1, PSMA2, OR5K1, UBE2N, CDH12, KARS1, ZFAT, MAP1B, GPR82, TPCN2, NADK2, DAPK1, LTO1, METAP2, CAMP, TMEM132D, ROPN1, SLITRK5, GNA12, SENP6, PPP4R3A, JAKMIP2, RAMP1, EDEM3, PFKP, SLC26A1, NUDT1, GPR34, MDH1B, RNF6, NT5E, DEFB115, NCAPG, SLC17A5, ABCB1, ERLEC1, PHF2, MEIS1, KCNA4, FANCD2OS, KHDRBS3, ECHDC3, NICN1, SLITRK1, NEUROD2, CYRIB, TANGO2, DUSP29, MYO6, ZNF280A, CHRM3, GPX5, SUB1, ZNF169, TMEM121B, PKD1L2, PDGFRB, TLX3, NABP1, SIX3, SLCO3A1, PPM1F, PKP2, PTCD2, HERC2, DIO3, COLEC10, NIPBL, SLC10A4, FMNL2, NIBAN1, SLC30A8, RNF144A, CCDC91, NIBAN3, CCDC3, PHIP, ALDH9A1, CPO, NKX2-3, RNF113B, SYT4, FER, BRINP3, LMBR1, WARS2, MSX2, TEX35, ZNF267, MED1, CPNE8, RANBP3L, ZNF337, RAB36, CLUH, ZCCHC10, AMY1B, BACE2, TUBB2A, CUL1, AQP1, ZNF462, PTPDC1, PP2D1, CDKN1A, BCO1, USP26, SCAP, LPP, PRKD1, ATP8A2, PPP2R2B, COX7A2, VPS26C, VMAC, MR1, NUBP1, TAL2, GOLGA8G, CCDC68, GPR39, COL4A2, ATP8B1, PIK3R1, BCL3, JAM2, ADGRF5, CADM1, CPLANE2, LOX, ZNF532, HEY1, SNX14, DCAF10, ITGA2, DNAH11, PRCP, GPHRA, VCPKMT, CRLF1, RPL15, PRSS48, CLCN5, REP15, NME6, ZNF680, LBH, TP53BP2, FAM120A, ADAD1, GJC1, MYB, RAP1GAP2, WASL, FOXG1, PPID, MRFAP1, FAM20B, MALT1, KCNA5, LTN1, LRIG3, ACBD6, KCNIP4, HTR1E, AGPS, GAGE1, SPACA3, TRMT2A, PNPT1, UQCRFS1, GATA3, TMEM248, AGTPBP1, XKR3, SZRD1, PRMT6, FMR1, AKAP13, WDR20, ST8SIA3, SLC25A24, PPP4R3B, SPAG17, CCDC185, NR4A2, CDC42EP3, AMZ1, TRIM27, TOP2A, TJP1, COL22A1, KLF7, CAPN13, ROBO2, UCK1, CAVIN2, SREK1, AMY1C, CDC45, OR2W1, GSTP1, PRKAA1, PCP2, LCORL, TTYH3, BAIAP2L1, CHST12, TFAP2D, PDIA6, RAB17, KDM1B, NEIL3, CLDND1, KIAA1328, ABCC10, XAB2, RNF144B, NXPE4, MED27, AGT, TRIM13, AFF2, NEUROD6, SLC16A7, CPEB4, EXOC4, CFAP58, TADA1, IL20RB, LBR, WDR37, TRMT1L, NKX6-1, ATP5F1C, SNCAIP, LYPD1, WDR7, PCDH17, HAO2, ZNF683, ID4, TP63, ADGRD1, BRAT1, ITGB5, GDF1, EPS8L1, ZAR1, IGHMBP2, SLC39A10, RFX2, CDCA7L, USP18, IQCE, CHCHD2, MAOA, KCNJ3, COA1, GABRA5, TNFRSF11B, SPRED2, PALM, IFIT1, MRPL46, DUSP5, ACOX3, ANKRD10, B4GALNT3, GJA5, PXDN, STK31, CEP70, RET, RAP2A, NTRK3, DCLK2, HBQ1, STAC2, ATP23, NECAP2, FAM124A, CERS1, EXO1, ZNF519, NARS1, HTR1B, NOTCH2, ZFHX4, MPLKIP, ABHD3, ZNF354C, IL6, ADCYAP1R1, TPO, ZNF33B, ALG10, EMP2, OVCH1, ADCY8, TBC1D5, CELSR1, WDR70, ADARB2, DYNLRB2, KLHL26, STMN2, AKAP7, FASTKD3, THOC1, CCL11, SKP1, ZNF589, HBA2, GPC3, LRP10, SORCS2, WSB2, PHKG1, REG1B, TUBB2B, KLHDC2, CARTPT, TRAPPC12, SLITRK2, L3MBTL4, YIPF3, PRG2, OR2B3, HS6ST2, MST1, SPAM1, GABRG3, PIK3C3, KCNQ3, TJAP1, PLK2, DPYSL3, HECW1, ROBO1, VLDLR, PPP1R1B, METTL16, APOA5, MRPS27, GLCCI1, PLD5, MLLT1, CD9, FAM221A, BRAF, RXFP3, PDE4D, COL4A1, ADCY2, AKAP4, TOMM7, MDGA1, ZFAND3, SRRM4, COLGALT1, CD180, MATK, FOLH1, BRI3, IDH3G, PAFAH1B1, ADAMTS12, KCNRG, EMC3, GNAZ, CCNB3, UBE2E2, GPR151, PLAU, CDK12, RNF2, ATL1, RBL2, TTC29, PAQR3, EIF2AK3, TNFRSF1A, INHBA, CAPN2, TMEM38B, SLC15A4, MTRR, NPY1R, TLL1, KCNIP1, GAPT, KCNJ6, TBX15, MRPL32, CD2AP, PRKD3, CELF4, ABLIM2, CNKSR2, OCIAD1, RGS21, SMPX, ALDH8A1, SCLY, CMTR1
Column: DataSheet1.xlsx-TF_direct_targets_all_genes-Unnamed_8
Caption: Click here for additional data file

Paper: PMC9301135 (part 3 of 7)
